Paper: PMC11150407 (part 23 of 37)
Gene lists read by software from the paper's tables and supplementary files (Rummagene). Names were converted to human gene symbols, whatever the organism studied; row order is not kept.

Column: 41467_2024_48953_MOESM6_ESM.xlsx-Table_S3-5-Unnamed_22
Genes (647): ABCA9, ACACA, ACAT1, ACHE, ACO2, ACOX2, ACP5, ACSM5, ACTB, ADA, ADCY1, ADCY10, ADCY2, ADCY3, ADCY4, ADCY5, ADCY6, ADCY7, ADCY8, ADH1C, AGPAT2, AGXT, AJUBA, AKAP1, AKAP5, AKAP9, AKR1B1, AKR1D1, AKT1, AKT2, AKT3, ALAS2, ALDH1L1, ALDH9A1, AMDHD1, ANAPC2, AP1S2, APC, APOA1, AQP2, ARAF, ARF6, ARHGAP1, ARHGAP6, ARHGEF10L, ARHGEF25, ARHGEF5, ARHGEF7, ARRB1, ARSB, ARSK, ATF1, ATF2, ATF6, ATM, ATP10B, ATP1A4, ATP2A2, ATP5F1A, ATP6V0D1, ATP6V0E1, ATP6V1D, ATP6V1E2, B4GALT2, B4GALT7, BAG4, BAX, BCAR1, BCAT1, BCL9, BHLHE40, BIRC3, BMAL1, BMPR1A, BMPR1B, BORCS8-MEF2B, BRCA2, BUD23, C3AR1, C4B, C4BPB, C8B, CACNG8, CALM1, CALM3, CALML3, CALML5, CAMK2A, CAPNS1, CARM1, CASP10, CASP7, CASP9, CBLB, CCKBR, CCL5, CCND1, CCND2, CCNT1, CCNT2, CCR7, CD274, CD2AP, CD3E, CD40, CD47, CD80, CD83, CD86, CD9, CDC23, CDH4, CDH7, CDK1, CDK16, CDK5, CDKN1B, CHRM5, CHRNA3, CHST11, CKS1B, CLDN1, CLTA, CLUH, COL18A1, COL4A2, COL4A5, COL5A3, COL7A1, COMP, COX6A1, COX7C, CPLX1, CPOX, CRABP1, CRABP2, CREBBP, CRKL, CSF2RA, CSN2, CSNK1D, CSNK1G2, CTLA4, CTNND1, CTSS, CUBN, CXCL1, CXCL3, CXCL8, CYCS, CYFIP2, CYP1B1, CYP2E1, CYP3A5, CYP7A1, DCTN2, DDR2, DDX23, DEFB132, DGKG, DLL1, DLL3, DNAJB11, DNASE2, DPM3, DSG2, DTX2, E2F1, E2F4, ECHS1, EGFR, EID2, EIF2S2, EIF4E, ELAVL1, ELOA, ELOB, ENG, ENO1, ENPP3, EPAS1, EPB41, EPHA1, EPHA3, EPX, ERBB2, ERBB3, EWSR1, EXOC6, EXOSC10, EXOSC5, EXOSC9, EXTL1, EZR, F11R, F2RL2, F9, FADS1, FARSB, FASLG, FAU, FCGR2C, FECH, FEN1, FFAR4, FGA, FGD4, FGF1, FGF20, FGF23, FGF9, FGFR2, FKBP6, FLT3LG, FOSL1, FOSL2, FOXO1, FOXO3, FOXO4, FRAT1, FUT9, FZD10, GABRR3, GALNT18, GAS1, GATA4, GBE1, GBF1, GCNT1, GHR, GJA1, GLP1R, GLS2, GLUL, GNAZ, GNB1, GNG10, GNG11, GNG2, GNG5, GNG7, GNG8, GNGT1, GNGT2, GNPAT, GOSR2, GPC2, GPD1L, GRB10, GRB2, GRIP1, GRK6, GRM1, GSK3A, GSK3B, GSTA3, GSTT2, GTF2H1, GTF3A, GTF3C1, H2AB1, H2AC7, H2AZ1, H2BC14, H2BC15, H2BC3, H4C12, H4C7, HADH, HDAC1, HDAC2, HDAC3, HK1, HLA-B, HLA-DPB1, HLA-DQB1, HLA-DRB1, HLA-DRB3, HLA-DRB5, HNF4G, HPGDS, HS6ST2, HSD11B2, HSD17B4, HSPA1B, HTR2A, HTR2C, ID3, IFI6, IFITM3, IFNA13, IFNA16, IFNA4, IFNA5, IGF1R, IGF2R, IKBKG, IL12A, IL12RB1, IL18R1, IL1B, IL2RG, IL6, IL9, ILK, INCENP, INPP1, INS, INSR, IPPK, IQGAP1, IREB2, IRF2, IRS1, IRS2, ITGA6, ITGA7, ITGA9, ITGAL, ITGAM, ITGB1, ITGB3, ITGB4, ITPR2, ITPR3, KAT2A, KCNQ3, KDR, KHSRP, KIF2A, KIF3C, KLB, KLK2, KLKB1, KLRC2, LAMP2, LAMP3, LBR, LCAT, LCLAT1, LCP2, LDHA, LFNG, LPCAT2, LPCAT4, LRAT, LRP1, LRP6, LTA, MAD2L1, MAD2L2, MAML2, MAP2K4, MAP3K14, MAP3K5, MAP3K7, MAP3K8, MAPK1, MAPK3, MAPK8, MAPKAPK3, MBD2, MCL1, MCM3, MCM6, MCM7, MDM2, MEP1B, MGAT4A, MGP, MGST1, MMP17, MMP26, MPI, MSH6, MT-CYB, MTMR1, MTMR6, MYC, MYL12B, MYL2, MYL9, NAIP, NCF2, NCK1, NCOR2, NCSTN, NDST3, NDUFV2, NDUFV3, NEU4, NFE2L2, NFKB1, NFYA, NKX2-2, NLRC5, NMBR, NOD2, NOS2, NR2C2, NRAS, NSDHL, NTF3, NUMB, NUP160, NUP205, NUP42, NUP43, OR3A1, OR5M11, P4HB, PAFAH1B1, PAK1, PAK2, PAK4, PAK5, PARK7, PCK2, PCNA, PDE2A, PDE4C, PDGFA, PFKFB4, PGR, PI4K2A, PIGU, PIK3C2A, PIK3CA, PIK3R3, PIK3R5, PKLR, PLAA, PLCB1, PLCB3, PLCD3, PLD2, PLD4, PLEC, PMM2, PMPCB, PNPO, POLE2, POLR1D, POLR2D, POLR2E, POLR2H, POLR3F, POLR3G, POLR3H, POLR3K, POT1, PPARA, PPARD, PPP1CC, PPP1R15A, PPP1R3C, PPP2CB, PPP3CA, PPP3CB, PPP3CC, PRIM1, PRKACA, PRKACB, PRKAG1, PRKAR2A, PRKAR2B, PRKCD, PRKCG, PRKCH, PRKCQ, PRL, PROKR1, PRR5, PSAP, PSMB10, PSMB11, PSMD10, PSMD11, PSMD13, PSMD14, PSMD4, PSMD5, PSMD7, PSMD8, PSMD9, PSMG1, PTGES, PTP4A1, PTPN4, PTPN6, RAC1, RAF1, RALA, RALB, RAN, RAP1A, RAP1GAP, RAPGEF1, RAPGEF3, RASGRP2, RB1, RBBP8, RCHY1, RDH11, RELA, RGS14, RGS17, RGS9, RNF220, ROCK1, RPEL1, RPL11, RPL13, RPL14, RPL15, RPL26, RPL26L1, RPS27A, RPS4Y1, RPS6KA1, RPS6KA6, RUVBL1, RXRA, RYR2, S100A9, S1PR5, SAR1B, SCN1A, SCNN1A, SDC4, SDCCAG8, SEC24D, SERPINB5, SERPINE1, SETD7, SF3B3, SH2B2, SHANK3, SHC1, SHC2, SHC3, SHC4, SHH, SHMT2, SKI, SLC12A7, SLC22A15, SLC22A2, SLC25A1, SLC25A10, SLC26A9, SLC29A3, SLC39A8, SLC3A2, SLC44A5, SLC5A2, SLC7A10, SLC7A3, SLC7A5, SLC9A1, SMAD2, SMARCD1, SMARCD3, SNAPC5, SNRPD3, SNRPE, SNRPG, SOCS3, SOS1, SOS2, SPC24, SQSTM1, SRA1, SRC, SRF, SRPRB, SRSF3, SRSF4, SRSF7, ST3GAL2, STAM, STAT5A, STX11, STXBP3, SUCLG1, SULT2A1, SYCE1, SYK, TACC1, TAF1A, TAF4, TAF5, TAF6, TAT, TFDP2, TFF1, TGFB1I1, TGS1, TH, TIMP1, TLN1, TLN2, TLR3, TNF, TNFRSF13C, TNFRSF25, TOLLIP, TP53, TPR, TRADD, TRIB3, TRIM33, TUBA1C, TUBB3, TYMP, UBB, UBC, UBE2D1, UBE2N, UBE2Z, UBE3A, UCP1, UGT1A4, UGT2A2, UGT2A3, UGT2B10, UGT2B15, UQCR11, USP11, VARS2, VEGFD, VIPR1, VPS28, WNT8B, XCR1, XRCC4, YEATS4, YWHAB, YWHAE, YWHAH, YY1, ZFP36L2, ZFYVE16, ZNF12, ZNF273, ZNF395, ZYX

Column: 41467_2024_48953_MOESM6_ESM.xlsx-Table_S3-5-Unnamed_23
Genes (631): ABCA10, ABCG5, ABL1, ACAT2, ACSS2, ACTB, ACVRL1, ADAR, ADCY2, ADCY3, ADCY4, ADCY5, ADCY6, ADCY7, ADCY8, ADCY9, ADCYAP1R1, ADH1B, ADRA1A, ADRA1B, AFDN, AGPAT3, AKAP5, AKT1, AKT3, ALDH1B1, ALOX5, AP1M1, AP2S1, AP3M1, APC, APIP, APOA1, AQP3, ARHGAP17, ARHGAP35, ARHGAP4, ARHGAP44, ARHGAP9, ARHGEF12, ARHGEF2, ARPC1B, ARRB2, ARSI, ASAH1, ASB3, ATF2, ATF5, ATF6B, ATG7, ATM, ATP1A2, ATP2A3, ATP6V0A4, ATP6V0D1, ATP6V1E2, ATP6V1F, ATP6V1G3, ATR, AURKA, AVPR1A, AXL, B2M, B4GALT3, BAG4, BCAR1, BCL2L11, BCL2L2, BDKRB1, BMP4, BMPR1B, BOC, BRCA1, BRK1, BSG, BUB1B, C5AR1, CA9, CALM1, CALML3, CALML5, CALML6, CALR, CAMK2B, CAPN2, CAPN6, CAPNS1, CASP2, CASP9, CCL3, CCNC, CCND1, CCND2, CCND3, CCR3, CD3D, CD3E, CD3G, CD4, CD40, CD86, CDC23, CDC27, CDH1, CDH3, CDH6, CDK2, CDKN1A, CEBPB, CERS3, CES2, CH25H, CHEK1, CHRM1, CHRM2, CHRNA1, CHRNA6, CHST3, CHST7, CISD1, CITED2, CLDN3, CNDP2, CNTN1, COL16A1, COL18A1, COL4A4, COL5A2, COL6A2, COX6A1, CRABP2, CRKL, CSF1, CSF2, CSF2RA, CTNNB1, CUL1, CUL3, CUX1, CX3CL1, CXCL3, CXCL8, CXCL9, CYFIP2, CYP17A1, CYP19A1, CYP1A1, CYP3A5, CYP3A7, CYP46A1, DCTN5, DECR1, DEFB110, DGKE, DLL4, DMGDH, DMTF1, DOCK1, DOCK2, DUSP16, E2F1, E2F5, ECHS1, EDEM1, EDNRA, EEF2, EGFR, EGR2, EHHADH, EIF2S1, EIF4EBP1, ELK1, ELOB, ENO1, ENO2, ENOPH1, EPB41L1, EPHA4, EPRS1, ERBB3, ERCC2, EXOC1, EXOC6, EXOSC4, EXOSC6, EXOSC9, EZH2, F13B, FARSA, FARSB, FASLG, FBN1, FGF2, FGF22, FGF23, FOXO1, FOXO3, FRAT1, FURIN, FYN, FZR1, GABARAP, GABRR2, GALNT11, GALNT18, GATA4, GDA, GDNF, GJA4, GK2, GLS, GLS2, GNAT2, GNAZ, GNB3, GNG2, GNG3, GNG4, GNG7, GNG8, GNGT1, GNGT2, GPC1, GPR119, GRB10, GRB2, GRIN2B, GRK1, GRK2, GRK7, GSK3B, GSTA2, GTF2A1, GTF2E2, GTF2H1, GTF2H2, GTF3C2, GYPC, H2AC18, H2AC4, H2AC6, H2BC13, H4C4, HAND2, HBB, HBEGF, HDAC3, HDAC4, HELZ2, HES1, HEXA, HEY2, HIBADH, HIBCH, HIF1AN, HK3, HLA-DMB, HLA-DPB1, HLA-DRB1, HLA-DRB4, HNF1A, HNRNPC, HNRNPF, HRK, HS2ST1, HS6ST1, HSD17B1, HSPA1A, HSPA1B, HTR2C, ICAM1, ID2, IFITM1, IFNA17, IFNG, IGFBP1, IHH, IKBKG, IL12RB2, IL18R1, IL2RG, IL3RA, INPPL1, INS, IQGAP1, IRF4, IRS2, ITGA2B, ITGA7, ITGA9, ITGAL, ITGAV, ITGB3, ITGB3BP, ITPR1, ITPR2, ITPR3, JAM3, KAT5, KCNMB4, KCNQ4, KDSR, KIF13A, KIF22, KIF3B, KLRD1, KMT5A, KRT17, LAMA5, LAMP1, LCP2, LDLR, LEF1, LIPC, LMNA, LMNB1, LONP2, MAML2, MANEA, MAOA, MAP2K1, MAP2K2, MAP2K4, MAP3K20, MAP3K8, MAPK1, MAPK10, MAPK12, MAPK3, MAPK8, MAPK9, MAPKAP1, MAPKAPK2, MCM10, MCM4, MCM7, MDM2, MET, METTL6, MFN1, MGAT4B, MGST1, MKNK1, MMP25, MPG, MPI, MS4A2, MTMR2, MTMR6, MTMR7, MVD, MYB, MYC, MYH14, MYH6, MYL12B, NCF1, NCF2, NCK2, NDST2, NDUFB10, NDUFB9, NDUFV1, NDUFV3, NECTIN3, NEDD4L, NF1, NFKB1, NKX2-2, NOS3, NOTCH1, NR1H3, NR4A1, NRAS, NT5M, NTN1, NTSR1, NUP107, NUP160, NUP43, NUP85, ODAM, ODC1, OGDH, OR2K2, OR5M10, ORC6, PAFAH1B1, PAFAH1B3, PAIP1, PARD6B, PARN, PCK1, PCNA, PDE11A, PDE4B, PDE6A, PDE7A, PDGFA, PDLIM7, PELP1, PER1, PFN1, PGAM1, PGM5, PIGP, PIK3CG, PIK3R2, PIK3R3, PIK3R5, PITPNA, PKN2, PKNOX2, PLA2G12B, PLA2G1B, PLA2G3, PLA2G4E, PLCB1, PLCB3, PLCD3, PLCG1, PLD1, PLD2, PLD4, PLPP2, PMPCA, PNPO, POLD4, POLE4, POLR2E, POLR2F, POLR2I, POLR2K, POLR3G, PPP3CA, PPP3CB, PRDM9, PREX1, PRF1, PRKAA1, PRKAA2, PRKACB, PRKACG, PRKAR2A, PRKAR2B, PRKCB, PRKCD, PRKCE, PRKCG, PRKCH, PRKX, PROKR2, PRPS1, PSMB10, PSMB11, PSMB2, PSMD10, PSMD11, PSMD12, PSMD13, PSMD5, PSMD6, PSMD7, PSMD8, PSMD9, PTEN, PTGS1, PTP4A2, PTPN6, PTPRM, PTPRU, PXMP2, PXN, PYCR3, PYGL, RAB3A, RAB5A, RAC1, RAD54B, RAD9A, RAF1, RALA, RAN, RAPGEF4, RASGRP4, RB1, RBP1, RDH10, RELA, RELN, RFFL, RFT1, RGL4, RGS16, RGS17, RNMT, ROCK1, ROCK2, ROR1, RPL10, RPL11, RPL12, RPL14, RPL17, RPL28, RPS27A, RPS6KA1, RPS6KA5, RXRA, S100A12, SCG2, SDC1, SEC31A, SEC63, SELP, SERPINC1, SERPINE1, SF3B4, SFTPA2, SHB, SHC1, SHC3, SLBP, SLC1A5, SLC22A16, SLC25A5, SLC26A4, SLC35B4, SLC36A2, SLC39A3, SLC5A3, SLC5A5, SLC6A1, SLC7A6, SLC9A1, SMPD1, SMPD3, SNAI1, SNRPB, SNRPD2, SNRPE, SNX5, SOCS1, SOCS2, SOS1, SOS2, SP1, SP3, SPN, SPTA1, SPTAN1, SRC, SRPRB, SRSF1, SRSF3, SRSF6, SRSF9, SSBP1, SSH1, ST3GAL3, ST3GAL6, STIP1, STK36, STK4, STS, STX19, SUCLG1, SULT1C4, SURF1, TAB1, TAB2, TAF1B, TAF4, TAF5, TAF5L, TAF7, TANK, TATDN2, TBC1D8B, TBL1X, TECR, TESK1, TGFA, TGFBI, TGM2, TGS1, TIMP2, TLN1, TLR4, TNC, TNF, TNFRSF13B, TNFSF11, TNFSF18, TNNT3, TOP2B, TP53, TP53BP1, TPX2, TRIP6, TSG101, TUBA1B, TUBB8, TYMP, UBA52, UBB, UBE2D2, UBE2L6, UBE2N, UBE2S, UCP1, UGP2, UGT1A1, UGT1A3, UGT1A4, UGT2B15, UPRT, VCL, VPS13A, WAS, WASL, XRCC1, YAP1, YES1, YWHAB, YWHAE, YWHAG, YWHAH, YWHAQ, YY1, ZFP36L1

Column: 41467_2024_48953_MOESM6_ESM.xlsx-Table_S3-5-Unnamed_24
Genes (616): AANAT, ABAT, ABCA1, ABCA2, ABCB10, ABCG1, ABL1, ACAA2, ACADS, ACAT1, ACO1, ACTB, ACY3, ADCY1, ADCY2, ADCY3, ADCY4, ADCY5, ADCY6, ADCY7, ADCY9, ADGRL4, ADH1B, ADIPOR1, ADRB1, ADRB2, AFDN, AGAP2, AGPAT4, AGRN, AIMP1, AKAP4, AKAP5, AKR1B1, AKT1, AKT2, AKT3, ALAS1, ALDH2, ALDOB, ALG10B, ALOX15, AP1M2, AP2S1, AP3M1, APH1B, APP, ARHGAP35, ARHGAP40, ARHGAP5, ARHGEF1, ARHGEF3, ARR3, ARSJ, ASB4, ASCL1, ATF1, ATF2, ATF3, ATF4, ATP10A, ATP1A4, ATP2A2, ATP5MF, ATP6AP1, ATP6V0B, ATP6V0C, ATP6V1E2, ATP6V1F, AURKA, AVPR1B, B3GALT1, BAG4, BCAR1, BCL2, BDKRB2, BIRC2, BMPR2, BORCS8-MEF2B, BRSK1, BSG, BTRC, C4A, C8G, CA14, CALML3, CALR, CALU, CAMK2D, CAMKK1, CAPN6, CARS2, CASP3, CASP6, CASP7, CASP8, CASP9, CBLC, CCDC71, CCL2, CCN1, CCND1, CCND3, CCNH, CCNT1, CCR3, CD2, CD38, CD3E, CD3G, CD80, CD86, CDH2, CDH5, CDK1, CDK4, CDKN1A, CDKN1B, CELSR1, CENPK, CER1, CERK, CES1, CHD9, CHRM5, CHST14, CHUK, CISH, CLDN1, CLDN2, CNGA1, CNOT12, COL14A1, COL16A1, COL4A5, COL5A1, COL8A1, COL9A2, COX7B, COX8A, CRABP2, CREB3L1, CRY2, CSDE1, CSF2RA, CSF2RB, CSNK1D, CTCF, CXCL16, CXCL5, CXCL8, CYP2D6, CYP2J2, CYP3A7, CYP4A22, CYP4X1, CYP7A1, DBH, DBI, DBT, DCTN4, DEFB131A, DGKE, DHCR7, DIABLO, DLL1, DMTF1, DPAGT1, DRD1, DTX4, DTYMK, DUSP10, DVL1, E2F1, ECHS1, EEF1E1, EGFR, EIF1, EIF2S3, EIF4E, ELK1, ELOC, ENO2, EP300, EPHA3, ERBB2, ERCC3, EXOC1, EXOC3, EXOSC5, EXOSC6, EXTL3, F13A1, F2, FANCB, FCGR2C, FEN1, FGA, FGD1, FGF10, FGF22, FGF3, FGF8, FGFR1OP2, FGFR2, FH, FKBP4, FOXA3, FOXO1, FOXO3, FPR1, FYN, FZD10, FZD2, FZR1, GALNT10, GALNT11, GCLM, GHRHR, GJA1, GJA3, GLRA3, GLS2, GNAI1, GNAL, GNAT3, GNG10, GNG11, GNG2, GNG5, GNG7, GNGT1, GOT1, GPC4, GPD1L, GRAP2, GRIN2B, GRK4, GRM5, GSK3B, GSTA1, GTF2A2, GTF2H2, GTF3C3, GUCY2C, GZMB, H1-4, H2AB1, H2AC14, H2AC20, H2AC7, H2BC12, H2BC5, H4C5, HBEGF, HCCS, HDAC1, HEXB, HK1, HK2, HLA-DPA1, HLA-DRA, HLA-DRB1, HLA-DRB3, HLA-DRB4, HMGB1, HMOX1, HOXA6, HRAS, HS6ST2, HS6ST3, HSD17B1, HSD17B2, HSP90B1, HSPB1, HYOU1, IFI16, IFI6, IFIH1, IFNA14, IFNB1, IFNG, IL12RB1, IL1RN, IL22RA2, IL23R, IL2RA, IL2RG, INCENP, INSR, IPPK, IQGAP1, IRS1, IRS2, ITGA2B, ITGA6, ITGA8, ITGAX, ITK, ITPR1, ITPR3, JAG1, JAK2, KCNMA1, KCNQ5, KIF23, KITLG, KLK3, KPNA7, LAMA3, LAMC1, LCLAT1, LDHC, LIN52, LMAN1, LONP2, LPCAT1, LRP1, LRP2, LRP5, LRP6, LRP8, LRRFIP1, MAML3, MAOB, MAP2K2, MAP2K4, MAP2K5, MAP3K7, MAP4K4, MAPK1, MAPK3, MAPK4, MAPK7, MAPK8, MAPKAP1, MCM10, MDM2, ME2, MNX1, MPG, MTM1, MTR, MUC6, MVB12A, MYB, MYC, MYF5, MYH7, MYH8, MYL2, MYL3, MYO6, MZB1, NADK, NCF4, NDST1, NDUFV2, NECTIN2, NEK2, NEU1, NFAT5, NFE2, NGFR, NKX2-5, NLRX1, NOS1, NOXO1, NR1H2, NR4A3, NRAS, NRIP1, NTN3, NUP37, NUP43, NUP85, OGG1, OPLAH, OR2I1, OR6A2, ORC5, ORC6, PAFAH1B2, PAK1, PAK2, PARK7, PARP14, PDE11A, PDE4A, PEBP1, PEX7, PHLPP1, PIGO, PIK3C2G, PIK3R2, PIK3R3, PIK3R5, PIM1, PIN1, PINX1, PIP5KL1, PIWIL1, PLA2G4F, PLAU, PLB1, PLCB1, PLCD3, PLD2, PLD3, PLD4, PLG, PLOD1, PLPP3, PLTP, PMS2, POLD4, POLE, POLR2F, POLR2G, POLR2J, POLR2L, POLR3G, POLR3H, POLR3K, POM121, PPARD, PPP2R2A, PPP2R2B, PPP3CA, PPP3CB, PPP3CC, PREX1, PRKAA1, PRKAA2, PRKAR2A, PRKCA, PRKCD, PRKCG, PRKCH, PRKDC, PRKN, PRLH, PROK2, PRSS3, PSMA1, PSMB10, PSMC1, PSMD1, PSMD10, PSMD3, PSMD5, PSMD6, PSMD7, PSMD8, PSMD9, PTGDS, PTGIR, PTGS2, PTH1R, PTK2, PTPN6, PTPRJ, PTPRS, PVR, PXN, PYCARD, RAB21, RAC1, RACGAP1, RAD1, RAF1, RAP1A, RASGRF1, RASGRP2, RASGRP4, RB1, RDH16, RDH8, RELA, RELB, RFT1, RGS16, RGS9, RHO, RIN2, RIPK1, RNF111, RNF31, ROCK1, ROCK2, RPA1, RPE, RPL10, RPL13, RPL17, RPL19, RPL27, RPS27, RPS4Y1, RPS6KA3, RPS6KA4, RPS6KA5, RUVBL2, RXRA, RXRB, S100A8, S1PR2, SCN3B, SCNN1A, SDC3, SEC11C, SEC24D, SEH1L, SEPHS2, SERPINE1, SERPING1, SGMS1, SGMS2, SHC1, SHC2, SHC3, SHC4, SHMT1, SHMT2, SLBP, SLC26A7, SLC28A1, SLC36A1, SLC38A3, SLC39A2, SLC44A2, SLC46A1, SLC5A5, SLC5A6, SLC67A1, SLC6A2, SLC6A3, SLC7A11, SMARCB1, SMARCD1, SNRPB, SNX2, SOCS1, SOCS3, SOCS6, SOS1, SOS2, SPDEF, SPTBN1, SPTBN4, SRC, SRSF2, SRSF4, SRSF5, SRSF7, SRSF9, ST8SIA2, STAG2, STAT5B, STK11, STX10, SULT1C2, SUV39H1, TAB1, TACC3, TAF4, TAF6, TAOK1, TBL1X, TEAD1, TEX12, TFG, TGS1, THBS1, THEM4, TIMM8B, TLN1, TNF, TNFAIP3, TNFRSF18, TNFSF12, TNFSF15, TNFSF4, TNPO1, TP53, TRIM33, TRRAP, TUBA3E, TUBB6, TUBB8, TYMS, UBE2D3, UBE2L6, UBE2U, UBE2Z, UBTF, UCHL1, UGCG, UGT1A1, UGT1A3, UGT1A9, UGT2A2, UGT2B17, UHMK1, UQCR10, UQCR11, UXS1, VCL, VPS4A, VTA1, WIF1, XPO1, YAP1, YWHAB, YWHAE, ZFYVE16

Column: 41467_2024_48953_MOESM6_ESM.xlsx-Table_S3-5-Unnamed_25
Genes (615): AARS1, AASDHPPT, ABCA1, ABCA12, ABCB4, ACACB, ACAP1, ACAT2, ACHE, ACOX1, ACTB, ACVR1C, ADA, ADAR, ADCY1, ADCY3, ADCY4, ADCY5, ADCY6, ADCY8, ADCY9, ADH1A, ADIPOR2, ADM, AFDN, AFMID, AKT1, AKT2, AKT3, ALDH3B2, ALG8, AP1M1, AP2S1, APOE, ARAF, ARF1, ARF6, ARHGDIB, ARHGEF11, ARHGEF6, ARPC1B, ARRB2, ARSA, ARSG, ASB1, ATF2, ATF6B, ATP1A1, ATP1A3, ATP5F1A, ATP6V0B, ATP6V0E2, ATP6V1C1, ATP6V1E2, ATP6V1G1, AURKB, B2M, B3GALT2, B4GALT4, B9D2, BAX, BCAR1, BCL2A1, BCL3, BIRC3, BLK, BLM, BMP1, BMP2, BMPR1A, BRCA1, BUB3, C4A, C4BPA, CA9, CALM1, CALML3, CALML5, CAMK2A, CAPN1, CAPN3, CASP1, CASP3, CASP7, CASP9, CBL, CBLC, CCL28, CCL3, CCND1, CCND2, CCND3, CCNH, CCNT2, CCR5, CCT4, CD3D, CD3E, CD40, CD7, CD81, CD82, CDA, CDC16, CDC45, CDCA8, CDH1, CDH2, CDH4, CDH7, CDK2, CDKN1A, CDKN1B, CDO1, CENPL, CH25H, CHD9, CHEK2, CHP1, CHRNA5, CHRNA7, CHST12, CHST15, CIRSR, CLDN3, CNTRL, COL12A1, COL1A1, COL2A1, COL4A6, COL6A3, COMT, COX6A2, COX7C, CPA3, CREBBP, CRKL, CRY1, CSF1R, CSF2, CSF2RB, CSF3R, CTNNA2, CTNND1, CTSV, CXCL6, CXCL8, CYP17A1, CYP1B1, CYP26B1, CYP4F2, CYP7A1, CYSLTR2, CYTH4, DAD1, DAG1, DCTN1, DDX3X, DEFB108B, DGAT2, DGKD, DLL1, DLL4, DLST, DOCK11, DOCK7, DPAGT1, DRD2, DSC2, DUSP10, DVL1, DVL2, E2F1, E2F2, E2F3, ECI2, EDNRA, EFTUD2, EGFR, EGR1, EHHADH, EHMT1, EIF2S2, EIF4EBP1, EIF4H, ELOA, EME1, ENO3, EP300, EPS15, ERBB2, ERBB4, EXOC2, EXOC3, EXOSC3, EXOSC5, EXOSC8, EXOSC9, EZR, FADD, FANCA, FASLG, FBXO4, FCER1A, FDFT1, FGA, FGB, FGF1, FGF18, FKBP3, FLNB, FOXA2, FOXA3, FOXO1, FPR1, FUT8, GABRR1, GALNT10, GAS6, GBP2, GGT6, GHSR, GMPR, GNAI1, GNAI2, GNAT1, GNB2, GNG11, GNG2, GNG3, GNG4, GNG5, GNGT1, GNGT2, GNS, GPC2, GPC3, GPR156, GPT, GRB14, GRIN2A, GRK3, GRK6, GSK3A, GSK3B, GTF2B, GTF2H3, GUCY1B1, H2AB1, H2AC18, H2AC6, H2AX, H2BC11, H2BC17, H4C14, H4C6, HABP4, HADH, HAS2, HDAC1, HERC5, HEXB, HLA-C, HLA-DRB1, HLA-DRB3, HMGB1, HNRNPD, HNRNPU, HPSE, HRK, HSD11B2, HSD17B2, HSD17B3, HSPA1B, HTR2A, ICAM2, IDUA, IFNA8, IFNG, IFT172, IGF1R, IKBKB, IKBKG, IL24, IL2RG, ILK, INCENP, INPP5D, IQGAP1, ITGA7, ITGB1, ITGB5, ITGB8, ITPR1, ITPR3, IVL, JAK1, JAK2, KAT5, KCNA10, KDELR3, KDM1A, KHK, KIF18A, KIF5C, KNSTRN, LAMA1, LAMA2, LAMA3, LAMC1, LAT, LCMT1, LDHC, LEF1, LIPC, LMNB2, LOC102724197, LPIN2, LRP5, LRP6, LZTS1, MAML1, MAOA, MAOB, MAP2K1, MAP2K2, MAP2K4, MAP3K5, MAPK1, MAPK10, MAPK3, MAPK4, MAPK6, MAPK8, MAPKAP1, MAPKAPK3, MATR3, MCEE, MCM2, MCM8, MDM2, ME1, MEFV, METTL2B, MGLL, MLLT10, MLST8, MMAB, MMP24, MMP28, MNAT1, MS4A2, MTMR3, MUC1, MYBL2, MYC, MYCBP2, MYD88, MYL10, MYL12B, MYL4, MYL9, MYO6, NADK, NAT1, NDST1, NDUFB8, NDUFV1, NEDD4L, NEU2, NEURL1B, NFKB1, NFYA, NGEF, NKX6-1, NLRC5, NOTCH1, NR1D1, NR3C1, NRAS, NRIP1, NTHL1, NTSR1, NUP205, NUP58, NUP85, ODC1, OGDH, OR1E1, OR7C2, OR8B12, ORC5, ORC6, OXER1, PAK1, PAK2, PARD6A, PARD6G, PDE6B, PDPK1, PDPR, PECAM1, PELP1, PGAM2, PGLS, PGM2, PIGQ, PIK3C2G, PIK3CG, PIK3R3, PIK3R5, PIK3R6, PKLR, PLA2G1B, PLA2G3, PLA2G4C, PLA2G4E, PLA2G5, PLCG1, PLCZ1, PLD1, PLD3, PNPLA2, POLD1, POLR2G, POLR2H, POLR2K, POLR3H, POLR3K, PPARGC1A, PPOX, PPP1CC, PPP1R3B, PPP2CB, PPP3CA, PPP3CB, PPP3CC, PRDM1, PRKAA2, PRKACB, PRKACG, PRKCA, PRKCD, PRKCG, PRKCH, PRKCI, PRKCZ, PRKX, PRL, PROK1, PROS1, PSAP, PSMB10, PSMD12, PSMD13, PSMD14, PSMD2, PSMD3, PSMD4, PSMD5, PSMD6, PSMD7, PSMD8, PSMD9, PTGER2, PTP4A3, PTPN6, PTPRT, PYGM, RAB11FIP3, RAB38, RAB5A, RAC1, RACGAP1, RAD9A, RAF1, RALA, RALB, RAP1A, RASGRP1, RB1, RBPJ, RCC1, RELA, REN, RET, RNF128, RNF135, ROCK1, ROCK2, RPL12, RPL13, RPL28, RPL29, RPL36AL, RPS26, RPS6KA1, RPS6KA2, RPS6KA3, RPS6KA5, RPTOR, RRAS, RUVBL1, RXRA, RXRB, S100A12, S1PR1, SDC4, SEC31B, SEC62, SELL, SELP, SEMA5A, SGMS1, SH2D2A, SH3GL2, SHC1, SHC2, SHC4, SHH, SHMT1, SLBP, SLC15A1, SLC16A7, SLC16A8, SLC26A6, SLC27A1, SLC2A1, SLC39A5, SLC44A3, SLC5A6, SLC6A3, SLC7A1, SNRPE, SNRPF, SOS1, SP5, SPP1, SPTBN1, SPTBN2, SPTBN5, SRC, SRF, SRGAP3, SRM, SRSF4, SSNA1, ST20-MTHFS, ST3GAL1, ST3GAL4, STAT1, STAT5A, STAT5B, STRAP, SULT2A1, SURF1, SYK, TAF2, TAMALIN, TARS2, TBL1X, TBP, TBXA2R, TCIRG1, TEAD2, TEK, TERF1, TFG, TFPI, TFRC, TGFA, TGOLN2, THRB, TIMM8A, TLN1, TLR3, TLR4, TNF, TNFRSF13B, TNKS, TP53, TRAF1, TRB, TRIM11, TRIO, TSLP, TUBA3E, TUBB3, TUBB6, TYMP, UBA1, UBC, UBE2L3, UBE2S, UGP2, UGT1A6, UGT1A9, UGT2A2, UGT2A3, UGT2B17, UNG, USE1, VEGFD, VPS37D, VPS4B, WAS, WASL, WIF1, WNT8A, YAP1, YES1, YPEL5, YWHAB, YWHAG, YWHAQ

Column: 41467_2024_48953_MOESM6_ESM.xlsx-Table_S3-5-Unnamed_26
Genes (592): ABCB11, ABCD3, ABCG5, ACAT1, ACSS1, ACSS2, ACTB, ACVR1B, ADARB1, ADCY2, ADCY3, ADCY4, ADCY5, ADCY6, ADCY7, ADCY8, ADCY9, ADH1A, ADK, ADRA1A, ADRB1, ADRB2, AGAP2, AGFG1, AGPAT3, AKT1, AKT2, AKT3, ALAD, ALDH3A2, ALDH3B1, AOX1, AP2M1, AP2S1, APC, APH1A, APPL1, ARAF, ARHGAP35, ARHGDIA, ARHGEF1, ARHGEF10, ARPC1A, ARPC5L, ARR3, ARSA, ARSB, ARSH, ASAH1, ASAH2, ASAP1, ASB1, ASB2, ASCL1, ATF1, ATF2, ATG5, ATP10B, ATP1A3, ATP1A4, ATP2C2, ATP6AP1, ATP6V0A1, ATP6V0C, ATP6V1C1, ATR, AURKA, B2M, BANF1, BCL2L13, BNIP2, BORCS8-MEF2B, BRK1, BRSK2, BSG, C1GALT1C1, C4A, C4B, C5, CACNG2, CALML3, CALML5, CALML6, CAMK2A, CAMK2G, CAPN3, CASP2, CASP6, CASP8, CASP9, CBLB, CBR3, CCL2, CCL27, CCL8, CCNB1, CCNC, CCND1, CCND3, CCNK, CCR4, CCT3, CCT8, CD3D, CD3E, CD44, CD79B, CD80, CD86, CD9, CDC26, CDH3, CDH5, CDH6, CDK1, CDK4, CDKN2A, CDO1, CEBPB, CELA2A, CETN2, CFL2, CHAF1A, CHEK1, CHRNA1, CHST11, CHST13, CKS1B, CLDN1, CLTCL1, CLU, CNTNAP1, COL14A1, COL18A1, COL4A4, COL5A1, COX6A1, COX7A2L, COX7B, COX8A, CR1, CREB3L1, CREB3L4, CREBBP, CRKL, CSH1, CXCL5, CXCL8, CXCL9, CYP11A1, CYP19A1, CYP27B1, CYP2A7, CYP2D6, CYP3A4, CYP4F3, CYSLTR1, CYTH3, DDX3Y, DECR1, DEFB130A, DGAT1, DGKB, DLL4, DOK2, DPYSL3, DVL1, DVL3, ECHS1, EDNRA, EEF2K, EGFR, EGR1, EIF1, ELK1, ELK4, EP300, ERBB4, ESRRB, EXOC2, EXOSC2, EXOSC4, EXOSC9, EXTL2, FAM120B, FANCC, FARSA, FASN, FBXO6, FCER1G, FGD1, FGF17, FGF2, FGF20, FGF4, FGG, FH, FKBP5, FLT1, FOS, FOXA2, FOXO3, FZD10, FZD2, FZR1, GAA, GABPB1, GBP1, GGT1, GHR, GJA1, GLS, GM2A, GNAT1, GNAT2, GNB1, GNG10, GNG2, GNG4, GNG5, GNG8, GNGT2, GPAA1, GPC1, GPC6, GPR62, GREM1, GRID2, GRIN2A, GRIN2B, GRK1, GRK5, GRK6, GSK3B, GSTO2, GSTT2B, GTF2B, GTF2H4, GTF2I, H1-1, H2AB1, H2AC18, H2AC20, H2BC14, H2BC21, H3C1, HBB, HDAC1, HDAC11, HDGF, HERC5, HES1, HEXA, HGS, HK1, HLA-A, HLA-C, HLA-DRB1, HMGB1, HMGCL, HNRNPC, HRAS, HS6ST3, HSD17B3, HSP90AB1, HUS1B, ID2, IDS, IFNA1, IFNA14, IFNA21, IFNA7, IKBKB, IL22RA1, IL4I1, IL5RA, INPPL1, IRF7, IRS2, ITGA6, ITGAV, ITGB1, ITPR1, JAG1, JAK2, JUND, KCNA10, KCNG1, KIF2A, KIF2B, KIF2C, KIF3A, KIR2DS1, KISS1R, KLKB1, KNG1, KPNA5, LAMA1, LAMA2, LAMA4, LAMA5, LAMC2, LAT, LCMT2, LDHB, LDLRAP1, LEF1, LGALS3, LIMS1, LIN54, LIPF, LMNA, LMOD1, LPCAT2, LPIN3, LRP5, M6PR, MAGEA1, MAN2A2, MAOA, MAP2K1, MAP2K2, MAP2K3, MAP2K4, MAP2K5, MAP3K7, MAP3K8, MAP4K4, MAPK1, MAPK3, MAPK4, MAPK8, MCFD2, ME1, MGAT4C, MICA, MKNK1, MLH1, MMP25, MMP27, MPI, MPO, MPZ, MST1R, MT-CO2, MTHFR, MTOR, MTX2, MUC12, MUC2, MUC4, MYC, MYH14, MYH15, NBN, NCAPG, NCKAP1, NDUFB7, NECTIN1, NEURL1B, NEUROD1, NOS2, NPL, NR1H4, NR1I2, NR2C1, NR3C1, NR4A1, NRAS, NTN1, NTN4, NTSR2, NUP107, NUP85, NUP88, ODC1, ONECUT1, OR14K1, OR7C1, OR8B12, PAFAH1B1, PAK1, PAK4, PCNA, PDCD5, PDCL, PDHB, PDPK1, PEX6, PF4, PGM2, PHKA2, PIK3CD, PIK3CG, PIK3R1, PIK3R2, PIK3R3, PIP4K2A, PIP5K1A, PITPNA, PITX2, PLA2G4D, PLA2G5, PLA2G6, PLCE1, PLCG1, PLG, PLOD3, PMM1, POLD1, POLE, POLR2A, POLR2H, POLR2I, POLR2K, POLR2L, POLR3K, PPARGC1A, PPID, PPM1L, PPP1CC, PPP1R15A, PPP1R3A, PPP2CB, PPP2R1B, PPP2R2A, PPP3CA, PPP3CC, PPP3R1, PRCP, PRDM1, PRELP, PREX1, PRIM2, PRKAA1, PRKACA, PRKACB, PRKACG, PRKAG2, PRKAR2B, PRKCD, PRKCE, PRKCG, PRKCH, PRKCI, PRKX, PRL, PRPS1L1, PSMD12, PSMD14, PSMD3, PSMD4, PSMD5, PSMD6, PSMD7, PSMD8, PSMD9, PTEN, PTK2, PTPN21, PTPN6, PTPRJ, PTPRQ, PXDC1, RAB11FIP4, RAC1, RAF1, RALA, RAN, RAP1A, RAP1B, RAP1GDS1, RAPGEF4, RASGRF1, RASGRP1, RB1, RBL2, REC8, RELB, RIPK1, RLBP1, RNF135, RNGTT, ROCK1, RPL12, RPL19, RPL27, RPS27A, RPS29, RPS4Y1, RPS6KA6, RUNX1T1, RXRA, RXRB, SC5D, SDC1, SEH1L, SEL1L, SERPINA1, SERPINE1, SFN, SH2D2A, SHC1, SHC2, SHC3, SKP2, SLC16A3, SLC16A8, SLC1A1, SLC22A7, SLC27A1, SLC2A2, SLC35D2, SLC38A2, SLC39A3, SLC39A4, SLC39A7, SLC44A1, SLC6A1, SLC6A20, SLC7A10, SLCO1B1, SNCA, SNRPD1, SOCS1, SOCS3, SOS1, SPTBN2, SRC, SRP72, SRSF1, SRSF6, SRSF8, ST20-MTHFS, ST3GAL6, STAP1, STAR, STAT5A, STAT5B, STX10, STX11, STX1A, STX4, SULT4A1, SUV39H1, TAB2, TAF5, TAT, TBK1, TBX2, TBXA2R, TCIRG1, TEAD3, TERF2, TERT, TFAM, TGFA, TGS1, TLR4, TNF, TNFRSF11A, TNFSF13, TRA, TRADD, TUBA1C, TUBA3D, TUBB6, TWIST1, TYMP, UBC, UBE2D3, UBE2L3, UBE2L6, UBE2N, UBE2O, UBE2T, UBE3A, UCK2, UGT1A8, UGT1A9, UGT2A2, UNG, UXT, VCL, VIM, WNT1, WNT8B, XDH, YWHAB, YWHAQ, ZFP36L1, ZNF473

Column: 41467_2024_48953_MOESM6_ESM.xlsx-Table_S3-5-Unnamed_27
Genes (572): A2M, AACS, AATF, ABAT, ABCB1, ABCC10, ACACA, ACACB, ACAN, ACAT1, ACSS1, ADCY2, ADCY3, ADCY4, ADCY6, ADCY7, ADCY8, ADCY9, ADH1A, ADH4, ADRA1B, AGAP2, AGPAT4, AGRN, AKT1, AKT2, AKT3, ALOX5AP, AMD1, AP1M1, APH1B, AQP7, ARAF, ARHGAP35, ARHGEF12, ARHGEF16, ARHGEF6, ARPC1B, ARSK, ARSL, ASAP1, ASB2, ATF1, ATF2, ATM, ATP1A2, ATP2C1, ATP6V0A4, ATP6V0C, ATP6V1C2, ATP6V1G2, ATP6V1H, B4GALT1, BAMBI, BCAR1, BCL2L1, BDP1, BMPR2, BORCS8-MEF2B, BRCA1, BTRC, BUB1B, BUD23, C1GALT1C1, C3, C4B, C6, CACNG3, CAMK2B, CAMK4, CAPN1, CAPN2, CASC3, CASP10, CASP3, CASP7, CASP8, CBLL1, CCKBR, CCNB1, CCND1, CCND2, CCND3, CCNH, CCNT1, CCR3, CCR9, CCT2, CCT7, CCT8, CD3D, CD3G, CD79A, CD80, CD86, CDC26, CDC45, CDH1, CDH2, CDKN1A, CDKN1B, CDKN2A, CEBPA, CEBPB, CEL, CENPM, CEP164, CERS4, CGA, CH25H, CHPF, CLDN2, CLDN23, CLOCK, COL2A1, COL6A2, COL9A1, COX4I2, COX8A, CREB1, CREB3L1, CREB3L2, CREBBP, CRKL, CSF1, CSF2, CSF3, CSPG4, CTDSP1, CTNNA1, CTNNB1, CTNND1, CXCL8, CYP1A1, CYP1B1, CYP3A5, DAXX, DCP1A, DGKA, DGKB, DLST, DOCK10, DPYS, DPYSL2, DVL1, E2F1, EDNRB, EEF1E1, EGFR, EIF2S1, EIF4E, EIF5, ELOB, EP300, ERBB3, ETS1, EXOSC1, EXOSC3, EXOSC7, FADD, FANCF, FDFT1, FGB, FGF18, FGF2, FGF20, FGF21, FGF3, FGF5, FKBP4, FOSL1, FOXO1, FOXO3, FOXO4, FRZB, FTMT, FZD1, GCNT3, GGT1, GGT6, GHR, GHSR, GJA5, GMPS, GNA11, GNA14, GNAI3, GNAT2, GNB1, GNG10, GNG2, GNG3, GNG4, GNG7, GNG8, GNGT1, GPAT4, GPC1, GPC2, GPC5, GRAP2, GRK1, GRK4, GRK5, GSK3A, GSK3B, GSTT2B, GTF2A1, GTF2B, GTF2E1, GTF2H5, GTF3C4, GUCY2F, GUSB, GYS1, H1-5, H2AZ1, H2BC13, H2BC15, H2BC21, H3C15, HAS1, HBG1, HDAC1, HDAC10, HES1, HLA-A, HLA-B, HLA-DOB, HLA-DRB1, HNF4A, HNRNPR, HRAS, HSD17B1, HSP90B1, HTR2A, HTR2B, ID1, IDH3G, IDO1, IFI6, IFNA13, IFNA16, IFNA2, IFNAR1, IFNG, IGF2R, IGL, IHH, IKBKB, IL33, IL3RA, IL6R, INPP5D, IQGAP1, IQGAP3, IRS1, ITGA2B, ITGB3, ITGB4, ITGB7, ITPR3, JAK2, JAK3, JAM2, JUNB, KCNG2, KCNV1, KDR, KIF2A, KIF5B, KIR2DL1, KLF11, KNG1, KPNA7, KRIT1, LAMA3, LAMA4, LAMA5, LAMC3, LAMP2, LAT, LDHA, LDHC, LEF1, LIMS2, LIPE, LMNB1, LPA, MAD1L1, MAML2, MAN1B1, MAP2K1, MAP2K2, MAP2K3, MAP2K4, MAP2K5, MAP2K6, MAP3K5, MAP3K7, MAPK1, MAPK3, MAPK8, MAPK9, MDM2, ME3, MED17, MGAT5, MICB, MLST8, MMP16, MMUT, MNAT1, MT-ND2, MTMR4, MTMR6, MTR, MUC2, MUC7, MYB, MYC, MYH13, MYH14, MYL10, MYL12B, MYO18A, NCAM1, NCAPH, NCK1, NDRG1, NDST4, NDUFB11, NHLRC1, NKX2-5, NOD1, NPAS2, NR2F1, NRAS, NUP85, NUP88, OR10C1, OR14K1, OR2I1, ORC2, ORC5, ORC6, PAG1, PAK1, PAK2, PARN, PDE6A, PDE6B, PDE7B, PDPR, PDX1, PEBP1, PEG10, PEX11A, PGK1, PGM1, PGM2, PGM2L1, PHKA2, PHKB, PIGX, PIK3CD, PIK3CG, PIK3R1, PIK3R2, PIK3R3, PIK3R5, PIP4K2B, PKIA, PLA2G12A, PLA2G3, PLA2G6, PLAU, PLB1, PLCE1, PLD1, PLD6, PLK1, PLK4, PLOD2, PLTP, POLD2, POLD4, POLR2B, POLR2I, POLR2J, POLR2K, POM121, PPARGC1A, PPARGC1B, PPIA, PPP2R1B, PPP3CA, PPP3CB, PRDM15, PREB, PRF1, PRIM1, PRKAA2, PRKACB, PRKACG, PRKAG2, PRKAG3, PRKAR2A, PRKCB, PRKCD, PRKCG, PRKCI, PRKX, PRL, PRSS3, PSMB11, PSMD1, PSMD14, PSMD3, PSMD5, PSMD6, PSMD7, PSMD8, PTGDR, PTGFR, PTH1R, PTPRR, PXMP4, PXN, RAB11FIP2, RAB11FIP5, RAC1, RAD54L, RAD9A, RAE1, RAF1, RALGDS, RAP1A, RAP1B, RASGRF2, RB1, REG1A, RELA, RFNG, ROCK1, ROCK2, RPL15, RPL26L1, RPL29, RPS6KA1, RPS6KA3, RPS6KA6, RUVBL2, RXRA, RXRB, RXRG, S1PR3, SCARB1, SCN1B, SDC4, SEH1L, SELENOI, SERPINC1, SERPINE1, SFN, SFRP1, SH3GL2, SH3KBP1, SHC1, SHC3, SHMT1, SHMT2, SLC15A2, SLC16A8, SLC16A9, SLC1A2, SLC22A2, SLC2A3, SLC35D1, SLC39A2, SLC40A1, SLC6A5, SLC7A2, SLC9A1, SLCO1B3, SLIT2, SNAP25, SNAPC1, SNRPB, SNRPF, SOCS1, SOS1, SOST, SPTBN1, SPTLC1, SRC, SREBF1, SRF, SRGAP2, SRSF1, SRSF5, SRSF7, ST3GAL1, ST3GAL2, ST3GAL3, ST6GAL1, ST8SIA1, ST8SIA2, STAM, STAT1, STAT3, STAT5B, STS, STX4, STX7, SULT2A1, SYNE2, SYNGAP1, TAF13, TANK, TBL1X, TCAP, TEAD4, TERT, TFPI, TGFA, TGS1, THBS1, THRA, TIMP1, TIMP3, TLN1, TLR2, TNF, TNFAIP3, TNFRSF11B, TNFSF10, TNFSF14, TOB1, TOLLIP, TOPBP1, TP53, TPK1, TRADD, TRAF3, TRAF6, TRRAP, TUBA3D, TUSC3, TYMS, UAP1, UBB, UBC, UBE2D1, UBE2K, UCHL1, UCK2, UCP3, UGCG, UGT1A7, UGT2A3, UGT2B11, WASL, WNT1, WNT6, YES1, YWHAB, YWHAH, YWHAQ, YY1, ZMIZ2, ZNF708
